Paper: PMC12522178
Gene lists read by software from the paper's tables and supplementary files (Rummagene). Names were converted to human gene symbols, whatever the organism studied; row order is not kept.

Column: AGE-56-0-s001.xlsx-TableS2-Gene
Genes (16): CCAR1 DDX21 DDX50 DNA2 HK1 HKDC1 HNRNPH3 KIFBP RUFY2 SLC25A16 SRGN STOX1 SUPV3L1 TACR2 TET1 TSPAN15
